Paper: PMC7235260
Source: Rummagene, which extracts columns of genes from supplementary tables. Genes are given as human symbols even where the study used another organism, and not in the table's order.

Column: 41467_2020_16106_MOESM10_ESM.csv--pioneer-like
Genes (46): ASCL1, ATF3, CDX2, EBF1, ELF1, FLI1, FOS, FOSL1, FOSL2, FOXA1, FOXA2, GATA3, GRHL2, HNF1B, HNF4A, HOXB13, HOXC9, IRF1, IRF2, IRF8, ISL1, JUN, JUNB, KLF10, KLF4, KLF5, MAFF, MEF2D, MYB, NEUROD1, PAX8, PPARG, RUNX1, RUNX2, SIX1, SIX2, SOX15, SOX17, SOX2, SOX9, SPIB, TCF12, TCF7L2, TEAD1, TEAD4, THRB

Column: 41467_2020_16106_MOESM10_ESM.csv--non_pioneer-like
Genes (130): AR, ARNT, ATF1, ATF2, ATF7, ATOH1, BACH1, BACH2, BARX1, BATF, BCL6, BMAL1, CLOCK, CREB1, CRX, CUX2, DDIT3, DMRT1, E2F1, E2F3, E2F4, E2F7, EGR1, EGR2, EHF, ELF3, ELF5, ELK1, ELK4, EOMES, ESR1, ESRRB, ETS1, ETV1, FOXH1, FOXK1, FOXL2, FOXM1, FOXO1, FOXP1, GABPA, GATA1, GATA2, GATA4, GATA6, GLI3, GSC, HAND2, HIF1A, HLF, HOXA2, HOXB4, HOXD13, IRF3, JUND, KLF1, KLF9, LHX1, LHX2, LHX3, MAFB, MAFK, MAX, MAZ, MEF2A, MEIS1, MITF, MYBL1, MYBL2, MYC, MYCN, MYF5, MYOG, NFE2, NKX2-1, NKX2-5, NKX3-1, NKX3-2, NKX6-1, NPAS2, NR5A2, OLIG2, OTX2, PAX5, PAX6, PAX7, PBX1, PBX3, PDX1, PGR, PHOX2A, PITX1, PKNOX1, POU3F2, PRDM1, PRDM14, PROP1, RARG, RBPJ, RFX1, RFX2, RFX5, SMAD3, SOX10, SOX3, SOX4, SOX6, SP1, SPDEF, SRF, STAT1, STAT3, STAT4, STAT6, TBR1, TBX20, TBX5, TCF3, TCF4, TEAD2, TGIF1, THRA, TP53, USF1, USF2, VDR, YY1, ZBTB33, ZEB1, ZIC3

Column: 41467_2020_16106_MOESM8_ESM.csv--TF
Genes (498): ADNP, AFF1, AFF4, AHR, AR, ARID3A, ARNT, ARRB1, ASCL1, ASH2L, ASXL1, ATF1, ATF2, ATF3, ATF4, ATF7IP, BACH1, BAHD1, BANF1, BATF, BCL11A, BCL3, BCL6, BCLAF1, BCOR, BHLHE40, BMI1, BPTF, BRCA1, BRD2, BRD3, BRD4, BRD9, BRPF3, CBFB, CBX1, CBX3, CBX5, CCNT2, CDCA2, CDK2, CDK7, CDK8, CDK9, CDX2, CEBPA, CEBPB, CEBPD, CEBPG, CHAMP1, CHD1, CHD2, CHD5, CHD8, CHRM2, CNOT3, CREB1, CREBBP, CREM, CSDE1, CTBP1, CTBP2, CTCF, CTCFL, CTNNB1, CUX1, DAXX, DDX5, DEK, DMC1, DPF2, DPPA2, DUX4, E2F1, E2F3, E2F4, E2F5, E2F6, E2F7, EBF1, EBF3, EED, EGLN2, EGR1, EGR2, EGR3, EHMT2, ELF1, ELF3, ELK1, ELL2, EMSY, EMX1, EOMES, EP300, ERCC2, ERCC3, ERG, ESCO2, ESR1, ESRRA, ETS1, ETS2, ETV1, ETV4, ETV6, EZH2, FEZF1, FLI1, FOS, FOSL1, FOSL2, FOXA1, FOXA2, FOXH1, FOXK2, FOXM1, FOXO1, FOXO3, FOXP1, FOXP2, FUS, GABPA, GATA1, GATA2, GATA3, GATA4, GATA6, GATAD2B, GLI2, GLIS1, GLIS2, GREB1, GRHL2, GRHL3, GTF2F1, GTF2I, H2AZ1, H3-3A, HBP1, HCFC1, HDAC1, HDAC2, HDGF, HEXIM1, HEY1, HIC1, HIF1A, HIRA, HLF, HLTF, HMBOX1, HMGN3, HNF1A, HNF4A, HNF4G, HOXA4, HOXA6, HOXB13, HOXC9, HSF1, ICE1, ID3, IKZF1, IKZF2, ING2, ING5, INSM2, INTS11, INTS3, IRF1, IRF4, IRF5, JARID2, JMJD1C, JMJD6, JUN, JUNB, JUND, KDM1A, KDM2B, KDM4A, KDM4B, KDM4C, KDM5B, KDM6A, KDM6B, KLF1, KLF11, KLF15, KLF16, KLF17, KLF4, KLF5, KLF8, KLF9, KMT2A, KMT2B, L3MBTL2, LARP7, LDB1, LEF1, LEO1, LMNA, LMNB1, LMO1, LMO2, LMTK3, MAF, MAFF, MAFG, MAFK, MAX, MAZ, MBD2, MBD3, MBD4, MBOAT4, MBTD1, MECP2, MED1, MED12, MEF2A, MEF2B, MEF2C, MIER1, MITF, MLLT1, MNT, MTA2, MTA3, MXI1, MYB, MYBL2, MYC, MYF5, MYH11, MYNN, MYOD1, NANOG, NBN, NCOR1, NCOR2, NELFE, NEUROD1, NEUROG2, NFATC1, NFATC3, NFE2, NFE2L2, NFIA, NFIC, NFKB1, NFKB2, NFYA, NFYB, NIPBL, NKRF, NKX2-1, NKX3-1, NOTCH1, NR1H2, NR1H3, NR2C2, NR2F1, NR2F2, NR2F6, NR3C1, NR4A1, NRF1, OGA, OGT, OSR2, OTX2, PAF1, PATZ1, PAX5, PBX2, PBX3, PCGF2, PDX1, PHF8, PIAS1, PITX3, PKNOX1, PMEL, PML, POLR2A, POLR2B, POLR2H, POLR2M, POLR3D, POU2F2, POU5F1, PPARG, PRAME, PRDM1, PRDM10, PRDM11, PRDM6, PRKDC, PROX1, PSIP1, PSMA7, RAD21, RAD51, RAG2, RARA, RB1, RBBP4, RBBP5, RBL1, RBPJ, RCOR1, REL, RELA, RELB, REPIN1, REST, RFX1, RFX5, RING1, RNF2, RPE, RUNX1, RUNX1T1, RUNX2, RUNX3, RXRA, RXRG, SCRT1, SCRT2, SETD1A, SETDB1, SIN3A, SIX2, SLC22A2, SMAD1, SMAD3, SMAD4, SMARCA4, SMARCA5, SMARCB1, SMARCC1, SMARCE1, SMC1A, SMC3, SNAI2, SND1, SOX13, SOX2, SOX4, SOX9, SP1, SP140, SP2, SP3, SP4, SP7, SPI1, SPIB, SRC, SRCAP, SRF, SSRP1, SSU72, STAG1, STAT1, STAT3, STAT4, STAT5A, STAT5B, SUMO1, SUMO2, SUPT5H, TAF1, TAF7, TAL1, TARDBP, TBL1X, TBL1XR1, TBP, TBX21, TBXT, TCF12, TCF21, TCF4, TCF7, TCF7L1, TCF7L2, TEAD1, TEAD4, TET2, TET3, TFAP2A, TFAP2C, TFAP4, TFDP1, TGIF2, TLX1, TOP1, TP53, TP63, TP73, TRAF7, TRIM22, TRIM24, TRIM25, TRIM28, TTF1, UBTF, UHRF2, USF1, USF2, VDR, WDR5, WRNIP1, WT1, XBP1, XRN2, YAP1, YY1, ZBED1, ZBTB11, ZBTB17, ZBTB2, ZBTB33, ZBTB40, ZBTB42, ZBTB48, ZBTB7A, ZBTB8A, ZC3H8, ZEB1, ZEB2, ZFP2, ZFP37, ZFP64, ZFP69B, ZFX, ZIM3, ZKSCAN1, ZMIZ1, ZMYM3, ZMYND8, ZNF121, ZNF143, ZNF146, ZNF175, ZNF2, ZNF217, ZNF22, ZNF24, ZNF257, ZNF263, ZNF284, ZNF317, ZNF324, ZNF335, ZNF341, ZNF346, ZNF35, ZNF362, ZNF366, ZNF382, ZNF384, ZNF391, ZNF394, ZNF414, ZNF467, ZNF479, ZNF501, ZNF518A, ZNF534, ZNF554, ZNF580, ZNF584, ZNF589, ZNF600, ZNF610, ZNF639, ZNF644, ZNF654, ZNF664, ZNF680, ZNF692, ZNF701, ZNF71, ZNF750, ZNF76, ZNF766, ZNF770, ZNF83, ZNF92, ZSCAN16, ZSCAN29, ZXDB, ZXDC

Column: 41467_2020_16106_MOESM4_ESM.csv--Unnamed_0
Genes (60): AR, ATF1, ATF2, BCL3, CDX2, CEBPA, CEBPB, CREB1, ELF1, ESR1, FLI1, FOS, FOSL1, FOSL2, FOXA1, FOXA2, FOXM1, GABPA, GATA1, GATA3, GRHL2, HNF4A, IKZF1, IRF1, JUN, JUNB, JUND, KLF5, MAX, MAZ, MYB, MYC, NFE2, NR1H3, NR2F6, NR3C1, NRF1, PAX5, PPARG, RELA, RELB, RFX1, RUNX1, SMAD3, SP1, SPIB, STAT5B, TAF1, TAL1, TBX21, TCF7L2, TEAD1, TEAD4, TFDP1, TP53, USF1, USF2, YY1, ZBTB17, ZBTB33
